Paper: PMC5785820
Gene lists read by software from the paper's tables and supplementary files (Rummagene). Names were converted to human gene symbols, whatever the organism studied; row order is not kept.

Column: 13148_2018_Article_446.nxml--Gene_Symbol
Caption: our DMRs in common; SMCO1, PCDH10, FAM160A1, TRIML1, ABL1, SETX, and TSPY3 (see Table **2**)  Selected DMRs at the trained state. DMRs which are found to be responsive to exercise and whose nearest gene has been found to escape epigenetic reprogramming, Chr is chromosome, Difference is the median of methylation differences observed within the cluster, upon exercise trainingSMCO1PCDH10FAM160A1TRIML1ABL1SETXTSPY3
Genes (7): ABL1, TSPY3, SETX, TRIML1, SMCO1, PCDH10, FHIP1A
